Source: Rummagene, which extracts columns of genes from supplementary tables. Genes are given as human symbols even where the study used another organism, and not in the table's order.

Genes (63): TCF7L2, RPUSD2, MLPH, CEP350, ITPA, LHX4, ARSA, MTERF2, C19orf12, PPP6R3, MAD2L1BP, SLC19A2, CYP11B2, KLRG2, RASSF2, NPLOC4, ETHE1, RFX2, ITPRIPL1, PAMR1, GLYATL1, PRXL2A, GPAM, STARD3, CNTNAP1, PARP10, SYT13, MIF, OR10G4, MMADHC, NFATC1, RBFOX3, GIGYF2, ZP1, BEAN1, CYSTM1, KLHL17, SEC11C, HTR3B, VWF, SPART, TPM3, TRIM2, ENPP6, NOC2L, TCAP, TREX1, CCNJ, TRAPPC12, OR6T1, C8orf74, ARHGEF1, WT1, MED15, SP6, INPP5B, KCNH6, CCDC63, TRIM47, EZH2, UBASH3B, LIMK2, TCERG1L
Column: 13148_2020_876_MOESM5_ESM.xlsx-SCLC_single_agent_region_full_m-Unnamed_2
Caption: interest. Detailed information about all significant associations is provided in Supplementary Tables 3, 4, **5**  Additional file 5: Supplementary Table 5. Gene regions with FDR adjusted p-value pFDR < 0.15 for Spearman correlations of average gene region methylation with log(IC50) of antitumor agents in the epigenome-wide analysis of all antitumor agents

Genes (122): MAD1L1, TOX3, STK39, KCNMA1, MARK1, ZNF608, BCAS1, LHX4, MLPH, ITPA, TBC1D9, USH2A, FYN, C8orf74, SP2, DAB1, COLEC12, CADPS2, AHSG, SNX29, TBC1D8, LIMK2, MTERF2, TTI1, SETBP1, EPAS1, CRPPA, TREX1, CYP19A1, MAPRE2, CACNA2D2, MX1, ESRRG, KMT5B, GPX6, CRH, NECTIN4, CAMTA1, ARHGAP45, LIMCH1, NRP1, NRG1, FOXN3, PAN3, SPART, NDRG1, MSI2, PTPRN2, UNC45B, RAB7A, INPP5B, TRIM47, SHROOM3, HK1, MEI1, ZCCHC3, KISS1, SLC6A11, MAP3K5, EEFSEC, SIL1, ABCC8, TRIM2, ALDH3B2, RBFOX3, LSM14A, CORO1C, SLC19A2, NR2F2, ARHGEF12, ERG, SNED1, MYO6, ROR1, ARID5A, RPS6KA1, GIGYF2, CYP11B2, ATP13A3, CABIN1, KCNK3, SMTN, LY6G6C, IDO2, FGF13, MBP, PYY, GABRG3, CUL3, ANO1, FAM120B, POSTN, TRAPPC9, VWF, RNF8, TPM3, NCKAP5, FBXL18, ATF7IP, GCA, RASGEF1C, PDGFB, CEP350, TBC1D22A, CCNA1, IPCEF1, GALNT2, PPP6R2, MAST4, ARHGEF28, LSM12, RAC3, NCALD, BORCS5, TCERG1L, MTSS1, MINAR1, KLHL26, PSMB7, WT1, MOGAT1, REEP3
Column: 13148_2020_876_MOESM4_ESM.xlsx-SCLC_single_agent_meth_and_expr-Unnamed_2
Caption: biological interest. Detailed information about all significant associations is provided in Supplementary Tables 3, **4**  Additional file 4: Supplementary Table 4. Gene level summary for methylation probe-drug correlations involving at least one methylation probe with pO < 9.42 x 10-8 in the epigenome-wide analysis of all antitumor agents

Genes (24): BORCS5, FOXN3, ATP13A3, CYP19A1, TRIM2, MTERF2, SP2, C8orf74, SNED1, TREX1, GIGYF2, FYN, AHSG, LHX4, STK39, WT1, FBXL18, VWF, TPM3, NRP1, KLHL26, FGF13, RBFOX3, CABIN1
Column: 13148_2020_Article_876.nxml--Associated_genes
Caption: Venn diagram presenting candidate gene-drug associations from Table **3**  Candidate genes with methylation probes that had correlations with log(IC50) of candidate antitumor agents satisfying pFDR < 0.1EPAS1DLL3FHITKITCCND1AKT1KIF24EZH2ALKEPHA2RGS7IGF1RSEMA3BZNF423MYCFGFR2KIF3B

Genes (17): FHIT, SEMA3B, ALK, MYC, KIF24, IGF1R, AKT1, DLL3, FGFR2, EZH2, KIT, ZNF423, EPHA2, KIF3B, EPAS1, RGS7, CCND1
Column: 13148_2020_Article_876.nxml--Associated_gene

Genes (37): FGFR2, KIT, ALK, KIF24, FHIT, KIF6, CD151, PTGFRN, EZH2, ZNF423, SLFN11, IGFBP5, KIFC1, TP73, KIFC2, TCF21, MDM2, STARD9, NFIB, IGF1R, FMN2, EPAS1, YAP1, KIF3B, DLL3, CCND1, SEMA3B, BCL2, EPHA2, RGS7, MYC, COL22A1, KIF3C, NEDD9, FGFR1, CREBBP, AKT1
Column: 13148_2020_876_MOESM6_ESM.xlsx-Corr_of_probe_meth_with_logIC50-Unnamed_2
Caption: Detailed information about all significant associations is provided in Supplementary Tables 3, 4, 5, **6**  Additional file 6: Supplementary Table 6. Candidate genes with methylation probes that had correlations with log(IC50) of candidate antitumor agents satisfying pFDR < 0.15

Genes (38): IGF1R, SLFN11, KIFC2, ZNF423, PTGFRN, CREBBP, EPAS1, FGFR2, MDM2, NCAM1, KIF24, ALK, FMN2, KIT, FHIT, KIFC1, KIF6, COL22A1, YAP1, EPHA2, BCL2, SEMA3B, CCND1, RGS7, CD151, AKT1, TP73, STARD9, MYC, EZH2, KIF3C, NEDD9, FGFR1, IGFBP5, DLL3, TCF21, NFIB, KIF3B
Column: 13148_2020_876_MOESM7_ESM.xlsx-Corr_of_probe_methyl_with_logIC-Unnamed_3
Caption: information about all significant associations is provided in Supplementary Tables 3, 4, 5, 6, **7**  Additional file 7: Supplementary Table 7. List of methylation probes in candidate genes which satisfied the FDR adjusted p-value pFDR < 0.15 for Spearman correlations with log(IC50) measure of response to the candidate agents listed in Supplementary Table 2

Genes (20): SEMA3B, KDM1A, MYCN, NCAM1, KIF1C, KIF3B, SLFN11, EPHA2, CD151, PLK3, HAND1, DLL3, TP53, HES1, EZH2, PTGFRN, KIF6, IGFBP5, NKX2-1, MDM2
Column: 13148_2020_876_MOESM8_ESM.xlsx-SCLC_single_agent_region_full_m-Unnamed_2
Caption: all significant associations is provided in Supplementary Tables 3, 4, 5, 6, 7 and **8**  Additional file 8: Supplementary Table 8. Correlations of candidate gene regions with log(IC50) of candidate antitumor agents that satisfied pFDR < 0.15

Paper: PMC7318526
